Paper: PMC12317381 (part 1 of 5)
Gene lists read by software from the paper's tables and supplementary files (Rummagene). Names were converted to human gene symbols, whatever the organism studied; row order is not kept.

Column: CAS-116-2317-s002.xlsx-Table_S1_Gene_Effect-Unnamed_2
Genes (821): AAMP AARS1 ABCB7 ABCE1 ABT1 ACTL6A ACTR10 ACTR2 AFG2B AFG3L2 AHCTF1 AIRIM ALDOA ALYREF ANAPC1 ANAPC10 ANAPC11 ANAPC4 ANAPC5 ANKLE2 AQR ARCN1 ARIH1 ARL2 ARMC7 ATP2A2 ATP5F1E ATP5MF ATP6V0C ATP6V0D1 ATP6V1A ATP6V1B2 ATP6V1E1 ATR AURKA AURKB BANF1 BANP BCAS2 BCL2L1 BIRC5 BOP1 BRF1 BRF2 BRIX1 BUB1B BUB3 BUD23 BUD31 BYSL CARS1 CCNA2 CCNB1 CCND1 CCNH CCNK CCT2 CCT3 CCT4 CCT5 CCT6A CCT7 CCT8 CDAN1 CDC123 CDC16 CDC20 CDC23 CDC27 CDC37 CDC42 CDC45 CDC5L CDC6 CDC7 CDC73 CDCA5 CDCA8 CDK1 CDK4 CDK7 CDK9 CDT1 CEBPZ CENATAC CENPC CENPK CENPN CENPW CFAP298 CHAF1A CHAF1B CHCHD4 CHD4 CHEK1 CHMP2A CHMP3 CHMP4B CHMP6 CIAO2B CIAO3 CIAPIN1 CKAP5 CLNS1A CLP1 CLSPN CNOT3 COPA COPB1 COPB2 COPS2 COPS5 COPS6 COPZ1 COX17 CPSF1 CPSF2 CPSF3 CPSF4 CRNKL1 CSE1L CSTF3 CTCF CTDP1 CWC22 DAD1 DARS1 DBR1 DCTN4 DCTN5 DDB1 DDX10 DDX11 DDX18 DDX27 DDX41 DDX46 DDX47 DDX49 DDX54 DDX56 DDX59 DENR DHDDS DHPS DHX15 DHX16 DHX33 DHX37 DHX38 DHX8 DIMT1 DKC1 DMAP1 DNAJA3 DNAJC17 DNAJC8 DNAJC9 DONSON DPAGT1 DPH3 DTL DTYMK DUT DYNC1H1 DYNC1I2 DYNLRB1 EBNA1BP2 ECD ECT2 EEF1B2 EEF1G EEF2 EEFSEC EFTUD2 EIF1 EIF1AD EIF2B2 EIF2B3 EIF2B4 EIF2B5 EIF2S1 EIF2S2 EIF2S3 EIF3A EIF3B EIF3D EIF3E EIF3F EIF3G EIF3I EIF3M EIF4A1 EIF4A3 EIF4E EIF4G2 EIF5 EIF6 ELL ELOB ELOC ELP5 EPRS1 ERCC3 ERH ESPL1 ESS2 ETF1 EWSR1 EXOSC2 EXOSC4 EXOSC6 FARSB FAU FBL FBXO5 FCF1 FEN1 FIP1L1 FLI1 FTSJ3 GAPDH GARS1 GEMIN5 GEMIN6 GGPS1 GINS1 GINS2 GINS4 GNL2 GPN1 GPN2 GPS1 GPX4 GRPEL1 GSPT1 GTF2A2 GTF2B GTF2E1 GTF2E2 GTF3C1 GTPBP4 GUK1 H2AC15 H2AC17 H2AZ1 H2BC11 H2BC13 H2BC4 H2BC6 H2BC9 H3-3A HARS1 HAUS1 HAUS3 HAUS4 HAUS5 HAUS6 HAUS7 HCFC1 HEATR1 HINFP HJURP HMGCS1 HNRNPC HNRNPK HNRNPL HSPA9 HSPD1 HSPE1 IARS1 IFITM3 IGBP1 IK ILF2 ILF3 IMP3 IMP4 INCENP INTS11 INTS2 INTS3 INTS5 INTS8 INTS9 IPO11 IPO7 IRS2 ISCU ISY1 KANSL1 KANSL2 KARS1 KAT8 KIF11 KIF23 KIN KNL1 KPNB1 KRI1 KRR1 KRTAP4-2 KTI12 LARS1 LRR1 LSG1 LSM11 LSM2 LSM3 LSM4 LSM5 LSM6 LSM7 LSM8 LTO1 LUC7L3 LYRM4 MAD2L1 MAD2L2 MAK16 MARCHF5 MARS1 MASTL MAT2A MAX MCL1 MCM2 MCM3AP MCM5 MCM7 MDN1 MED11 MED14 MED20 MED22 MED27 MED28 MED29 MED30 MED31 MED4 MED6 MED7 MEPCE METTL16 MFAP1 MIOS MIS12 MMS22L MRPS21 MTBP MTOR MTREX MYC NAA10 NAA15 NAA50 NAE1 NAPA NARS1 NAT10 NCAPD2 NCAPG NCAPH NCBP1 NCBP2 NDC80 NEDD1 NEDD8 NFS1 NIFK NIP7 NIPBL NMD3 NOL10 NOL6 NOL9 NOP10 NOP14 NOP16 NOP56 NOP58 NPLOC4 NRDE2 NRF1 NSA2 NSF NSL1 NUBP1 NUDT21 NUF2 NUP133 NUP160 NUP214 NUP85 NUP88 NUP93 NUS1 NUTF2 NVL NXF1 OGT OIP5 ORC6 OSGEP PABPN1 PAFAH1B1 PAK1IP1 PAM16 PCBP1 PCF11 PCID2 PCNA PDAP1 PDCD11 PDPK1 PDRG1 PELO PELP1 PFDN2 PFDN6 PFN1 PHAX PHB1 PHB2 PHF5A PLK1 PLK4 PMF1 PMPCA PMPCB PNN POLA2 POLD1 POLD2 POLD3 POLE POLE2 POLR1B POLR1C POLR1F POLR2B POLR2C POLR2D POLR2E POLR2F POLR2G POLR2H POLR2I POLR2K POLR2L POLR3A POLR3B POLR3C POLR3F POLR3H POLR3K POP1 POP4 POP5 PPAN PPIA PPIL2 PPIL4 PPP1R10 PPP1R11 PPP1R8 PPP2CA PPP4C PPWD1 PRC1 PREB PRELID1 PRELID3B PRIM1 PRMT1 PRPF19 PRPF31 PRPF38A PRPF38B PRPF4 PRPF6 PRPF8 PSMA1 PSMA2 PSMA3 PSMA4 PSMA5 PSMA6 PSMA7 PSMB1 PSMB2 PSMB3 PSMB4 PSMB5 PSMB6 PSMC1 PSMC2 PSMC3 PSMC4 PSMC5 PSMC6 PSMD11 PSMD12 PSMD14 PSMD2 PSMD3 PSMD4 PSMD6 PSMD7 PSMG3 PSTK PUF60 PWP2 QARS1 RABGGTA RABGGTB RACGAP1 RACK1 RAD17 RAD21 RAD51 RAD9A RAE1 RAN RANGAP1 RBBP4 RBBP5 RBBP6 RBM14 RBM17 RBM22 RBM25 RBM39 RBM48 RBM8A RBMX RBMXL1 RBX1 RCC1 RCL1 RFC2 RFC3 RFC4 RFC5 RHOQ RIOK1 RMP64 RNF113A RNF168 RNGTT RNMT RNPC3 RPA1 RPA2 RPA3 RPAIN RPAP1 RPF2 RPL10A RPL11 RPL12 RPL13 RPL14 RPL17 RPL18 RPL18A RPL19 RPL22 RPL23 RPL24 RPL26 RPL27 RPL27A RPL3 RPL30 RPL31 RPL32 RPL35 RPL36 RPL37 RPL37A RPL38 RPL4 RPL5 RPL7 RPL7A RPL8 RPL9 RPLP0 RPLP1 RPP21 RPS11 RPS12 RPS13 RPS14 RPS15 RPS15A RPS16 RPS17 RPS18 RPS19 RPS20 RPS21 RPS23 RPS24 RPS27A RPS28 RPS29 RPS3 RPS3A RPS4X RPS5 RPS6 RPS7 RPS8 RPS9 RRM1 RRM2 RRP9 RRS1 RSL1D1 RSL24D1 RTF1 RTF2 RUVBL1 RUVBL2 SACM1L SAE1 SAP30BP SARS1 SART3 SBNO1 SDE2 SEC13 SEC61A1 SEC61G SEH1L SENP6 SEPHS2 SEPSECS SF1 SF3A2 SF3A3 SF3B1 SF3B2 SF3B3 SF3B4 SF3B5 SF3B6 SFPQ SGF29 SGO1 SKP1 SLC35B1 SLC39A7 SLC7A6OS SLU7 SMC1A SMC2 SMC3 SMC4 SMU1 SNAPC1 SNAPC2 SNAPC3 SNAPC4 SNAPC5 SNRNP200 SNRNP25 SNRNP27 SNRNP35 SNRNP70 SNRPA1 SNRPB SNRPC SNRPD1 SNRPD2 SNRPE SNRPF SNRPG SNU13 SNW1 SOD1 SPC24 SPC25 SPCS3 SPDL1 SPDYE1 SPOUT1 SRBD1 SRCAP SRP14 SRP19 SRP54 SRP72 SRP9 SRSF1 SRSF2 SRSF3 SRSF7 SS18L2 SSU72 STRAP STX18 STX5 SUPT16H SUPT6H SYF2 SYMPK TAF1C TAF6 TAF7 TANGO6 TARS1 TBCA TBCD TCP1 THAP1 THAP11 THOC1 THOC2 THOC3 THOC7 TICRR TIMM44 TINF2 TIPIN TNPO3 TOMM40 TONSL TOP1 TOP2A TOP3A TOPBP1 TP53RK TPT1 TPX2 TRA2B TRAPPC1 TRAPPC3 TRAPPC8 TRIAP1 TRIM8 TRMT112 TRNT1 TRRAP TSEN2 TSG101 TSLIG1 TSR1 TSR2 TTC1 TTC27 TTC4 TTI1 TUBA1B TUBB TUBG1 TUBGCP3 TUBGCP4 TUBGCP5 TUT1 TXNL4A TXNL4B U2AF1 U2AF2 U2SURP UBA1 UBA2 UBA3 UBA52 UBE2I UBE2L3 UBE2M UBE2N UBL5 UBTF UFD1 UPF2 URI1 URM1 USP39 USP5 UTP15 UTP18 UTP20 UTP4 VARS1 VCP VDAC1 VPS25 VPS28 WARS1 WDHD1 WDR12 WDR18 WDR3 WDR33 WDR43 WDR5 WDR55 WDR74 WDR75 WDR82 WEE1 XAB2 XPO1 XRCC5 XRCC6 YARS1 YBX1 YJU2 YKT6 YPEL5 YRDC ZBTB35 ZMAT2 ZNF830 ZNHIT2 ZPR1

Column: CAS-116-2317-s002.xlsx-Table_S1_Gene_Effect-Unnamed_4
Genes (880): AAMP AARS1 ABCE1 ACTL6A ACTR10 ACTR1A ADSL AFG3L2 AHCTF1 AIRIM AKIRIN2 ALDOA ALG11 ALG13 ALG14 ALG2 ALYREF ANAPC1 ANAPC10 ANAPC11 ANAPC2 ANAPC4 ANAPC5 ANKLE2 AQR ARCN1 ARIH1 ARL2 ARMC7 ATL2 ATP1A1 ATP2A2 ATP5F1E ATP5MF ATP6V0C ATP6V0D1 ATP6V1A ATP6V1B2 ATP6V1C1 ATP6V1D ATP6V1E1 ATP6V1F ATR AURKA AURKB BANF1 BCL2L1 BIRC5 BMS1 BOP1 BRD4 BRF1 BRF2 BUB3 BUD23 BUD31 BYSL CARS1 CCDC86 CCND1 CCNK CCT2 CCT3 CCT4 CCT5 CCT6A CCT8 CDC123 CDC16 CDC20 CDC23 CDC27 CDC42 CDC45 CDC5L CDC6 CDC7 CDC73 CDK1 CDK7 CDK9 CDT1 CEBPZ CENATAC CENPK CENPN CENPW CEP192 CFAP20 CFAP298 CHAF1B CHCHD4 CHD4 CHEK1 CHERP CHMP2A CHMP4B CHMP6 CHMP7 CIAO1 CIAO2B CIAO3 CIAPIN1 CKAP5 CLNS1A CLP1 CLTC CMTR1 COA5 COPA COPB1 COPB2 COPG1 COPS2 COPS4 COPS5 COPS8 COPZ1 COX17 CPSF1 CPSF2 CPSF3 CPSF4 CRCP CRNKL1 CSE1L CSNK1A1 CSNK2B CSTF3 CTCF CTDP1 CTR9 CUL3 CWC22 DAD1 DARS1 DBR1 DCTN4 DCTN5 DCTN6 DDB1 DDOST DDX10 DDX18 DDX20 DDX21 DDX27 DDX41 DDX46 DDX47 DDX49 DDX51 DDX54 DDX55 DDX56 DDX59 DHDDS DHPS DHX15 DHX16 DHX36 DHX37 DHX8 DKC1 DMAP1 DNAAF10 DNAJA3 DNAJC17 DNAJC8 DNAJC9 DNM2 DONSON DPAGT1 DPH3 DR1 DSN1 DTL DTYMK DUT DYNC1H1 DYNC1I2 DYNLL1 DYNLRB1 ECD ECT2 EEF2 EFL1 EFTUD2 EIF1 EIF1AD EIF1AX EIF2B2 EIF2B3 EIF2B5 EIF2S1 EIF2S2 EIF2S3 EIF3A EIF3B EIF3D EIF3E EIF3G EIF3I EIF3M EIF4A1 EIF4A3 EIF4E EIF4G2 EIF5 EIF5A ELL ELOB ELOC ELP3 EPRS1 ERCC3 ERH ESPL1 ETF1 EWSR1 EXOSC2 EXOSC3 EXOSC4 EXOSC5 EXOSC6 EXOSC8 FAM133B FARSA FARSB FAU FBL FBXO5 FCF1 FDXR FEN1 FIP1L1 FNBP4 FNTA FSAF1 FTSJ3 GABPA GAPDH GEMIN5 GEMIN6 GET3 GGPS1 GGTLC2 GINS1 GINS2 GINS4 GMPS GNL2 GNL3 GNL3L GOSR2 GPN1 GPN2 GPN3 GSPT1 GTF2A1 GTF2A2 GTF2B GTF2E1 GTF2E2 GTF2H3 GTF2H4 GTF3A GTPBP4 GUK1 H2AC12 H2AC15 H2AC16 H2AC17 H2AC6 H2BC11 H2BC15 H2BC21 H2BC4 H2BC6 H2BC9 H3-3A HARS1 HAUS1 HAUS3 HAUS4 HAUS5 HAUS6 HAUS7 HCFC1 HDAC3 HEATR1 HINFP HMGA1 HMGB1 HMGCS1 HNRNPC HNRNPK HNRNPL HNRNPU HSPA8 HSPA9 HSPD1 HSPE1 HUWE1 HYOU1 IARS1 IFITM3 IGBP1 IK INCENP INO80 INTS11 INTS3 INTS7 INTS8 INTS9 IPO11 IPO13 IPO7 ISCU ISG20L2 KARS1 KAT8 KIF11 KIF18A KIF23 KIN KNL1 KPNB1 KRR1 KRTAP4-2 LARS1 LONP1 LRR1 LSM2 LSM3 LSM4 LSM5 LSM6 LSM7 LSM8 LTO1 LUC7L3 LYRM4 MAD2L1 MAGOH MAK16 MARS1 MASTL MAT2A MAX MBTPS2 MCM2 MCM3AP MCM4 MCM5 MCM7 MDN1 MED11 MED14 MED17 MED20 MED21 MED22 MED27 MED28 MED30 MED31 MED4 MED6 MED8 MEPCE METAP1 METTL16 MFAP1 MIS18BP1 MMS22L MNAT1 MOCS3 MPHOSPH10 MRGBP MRPS21 MRTO4 MTBP MTOR MTREX MYC MZT1 NAA10 NAA15 NAA20 NAA50 NACA NAE1 NAPA NARS1 NAT10 NCAPD2 NCBP2 NDC80 NEDD1 NEDD8 NFS1 NIFK NIP7 NMD3 NOB1 NOL8 NOL9 NOP10 NOP16 NOP2 NOP56 NOP58 NPLOC4 NRDE2 NRF1 NSA2 NSF NSMCE3 NUBP1 NUDT21 NUF2 NUP133 NUP160 NUP214 NUP43 NUP88 NUP93 NUS1 NUTF2 NVL OGT ORC1 ORC6 OSGEP PABPC1 PABPN1 PAFAH1B1 PAXBP1 PCBP1 PCBP2 PCF11 PCID2 PCNA PDCD11 PDCD2 PDPK1 PDRG1 PELP1 PES1 PFDN1 PFDN2 PFDN5 PFDN6 PFN1 PHAX PHB1 PHB2 PHF5A PKM PKMYT1 PLK1 PLK4 PLRG1 PMF1 PMPCA PMPCB PNN PNPT1 POLA2 POLD1 POLD2 POLD3 POLE2 POLR1B POLR1C POLR1F POLR1H POLR2B POLR2C POLR2D POLR2E POLR2F POLR2G POLR2H POLR2I POLR2L POLR3A POLR3B POLR3C POLR3F POLR3H POLR3K POP1 POP5 PPA1 PPIL2 PPP1CB PPP1R10 PPP1R11 PPP1R8 PPP2CA PPP2R1A PPP2R3C PPP4C PPWD1 PRC1 PREB PRELID1 PRELID3B PRIM1 PRMT1 PRPF19 PRPF31 PRPF38A PRPF38B PRPF4 PRPF6 PRPF8 PSMA1 PSMA2 PSMA3 PSMA4 PSMA5 PSMA6 PSMA7 PSMB1 PSMB2 PSMB3 PSMB4 PSMB5 PSMB6 PSMB7 PSMC1 PSMC2 PSMC3 PSMC4 PSMC5 PSMC6 PSMD1 PSMD11 PSMD12 PSMD14 PSMD2 PSMD4 PSMD6 PSMD7 PSMG3 PSMG4 PTPN23 PUF60 PWP2 QARS1 RABGGTA RABGGTB RACGAP1 RACK1 RAD17 RAD21 RAD51 RAE1 RAN RANGAP1 RBBP8 RBM14 RBM22 RBM39 RBM8A RBMX RBX1 RCC1 RFC2 RFC3 RFC4 RFC5 RINT1 RNGTT RNMT RNPC3 ROMO1 RPA1 RPA2 RPA3 RPAP1 RPAP2 RPAP3 RPE RPF1 RPF2 RPL10A RPL11 RPL12 RPL13 RPL14 RPL17 RPL18 RPL18A RPL19 RPL23 RPL24 RPL26 RPL27 RPL27A RPL28 RPL3 RPL30 RPL31 RPL32 RPL35 RPL36 RPL37 RPL37A RPL38 RPL4 RPL5 RPL7 RPL7A RPL8 RPL9 RPLP0 RPLP1 RPP21 RPP40 RPS11 RPS12 RPS13 RPS14 RPS15 RPS15A RPS16 RPS17 RPS18 RPS19 RPS20 RPS21 RPS23 RPS24 RPS25 RPS27A RPS28 RPS29 RPS3 RPS3A RPS4X RPS5 RPS6 RPS7 RPS8 RPS9 RPTOR RRM1 RRM2 RRP12 RRP15 RSL1D1 RSL24D1 RTF1 RTF2 RUVBL1 RUVBL2 SACM1L SAP18 SAP30BP SARS1 SARS2 SART3 SBDS SCD SCFD1 SDAD1 SDE2 SEC13 SEC61A1 SEC61G SEH1L SEM1 SENP6 SEPHS2 SF1 SF3A1 SF3A2 SF3A3 SF3B1 SF3B2 SF3B3 SF3B4 SF3B5 SF3B6 SGO1 SKA2 SKA3 SKP1 SLC35B1 SLC7A6OS SLU7 SMC1A SMC2 SMC3 SMC4 SMG5 SMNDC1 SMU1 SNAPC1 SNAPC2 SNAPC3 SNF8 SNRNP200 SNRNP25 SNRNP27 SNRNP35 SNRNP70 SNRPA1 SNRPB SNRPB2 SNRPD1 SNRPD2 SNRPE SNRPF SNRPG SNU13 SNUPN SNW1 SOD1 SOD2 SPC24 SPC25 SPCS3 SPDL1 SPOUT1 SPRYD4 SPTLC1 SRBD1 SRCAP SRP14 SRP19 SRP54 SRP68 SRP72 SRP9 SRPRA SRSF1 SRSF10 SRSF11 SRSF2 SRSF3 SRSF7 SS18L2 SSRP1 SSU72 STRAP STX18 STX5 SUPT16H SUPT5H SUPT6H SUPV3L1 SYF2 SYMPK SYS1 TAF1B TAF1C TAF6 TANGO6 TARDBP TARS1 TBCA TBCD TBL3 TCP1 TFB2M TFIP11 TFRC THAP1 THOC2 THOC3 THOC5 THOC7 TICRR TIMELESS TIMM10 TINF2 TIPIN TMA16 TNPO3 TOMM20 TOMM22 TOMM40 TONSL TOP2A TOP3A TOPBP1 TPR TPX2 TRAPPC1 TRAPPC11 TRAPPC3 TRAPPC8 TRMT112 TRNT1 TRRAP TSEN54 TSG101 TSLIG1 TSR1 TSR2 TTC27 TUBA1B TUBB TUBG1 TUBGCP2 TUBGCP3 TUBGCP5 TUT1 TXN TXNL4A U2AF1 U2SURP UBA1 UBA2 UBA52 UBE2I UBE2L3 UBE2N UBL5 UBR4 UBTF UPF2 URB1 URB2 URI1 USP36 USP39 USPL1 UTP11 UTP15 UTP20 UTP4 UXT VARS1 VCP VIRMA VMP1 VPS13D VPS25 VPS28 WARS1 WDHD1 WDR1 WDR12 WDR18 WDR3 WDR33 WDR43 WDR46 WDR5 WDR55 WDR74 WDR75 WDR77 WDR82 WEE1 XAB2 XPO1 XRCC5 XRCC6 XRN2 YAE1 YARS1 YBX1 YEATS4 YJU2 YKT6 YRDC ZBTB11 ZMAT2 ZNF407 ZNF492 ZNHIT2 ZPR1

Column: CAS-116-2317-s002.xlsx-Table_S1_Gene_Effect-Unnamed_6
Genes (877): AAMP AARS1 ABCB7 ABCE1 ABT1 ACIN1 ACO2 ACTL6A ACTR10 ACTR2 ADSL ADSS2 AFG2B AHCTF1 AHCY AIRIM ALDOA ALG11 ALG2 ANAPC10 ANAPC11 ANAPC5 ANKLE2 AP2S1 ARCN1 ARFRP1 ARIH1 ARL2 ARMC7 ATIC ATL2 ATP13A1 ATP1A1 ATP2A2 ATP5MF ATP6V0B ATP6V0C ATP6V0D1 ATP6V1A ATP6V1B2 ATP6V1C1 ATP6V1E1 ATR AURKB BANF1 BANP BCAS2 BCL2L1 BIRC5 BRCA2 BRD2 BRF1 BRF2 BUB3 BUD23 BUD31 BYSL CAPZB CARS1 CCNA2 CCNB1 CCND1 CCNK CCNL1 CCT3 CCT4 CCT5 CCT6A CCT7 CCT8 CDC123 CDC16 CDC20 CDC23 CDC27 CDC37 CDC45 CDC5L CDC7 CDC73 CDCA8 CDIN1 CDK1 CDK4 CDK7 CDT1 CENPA CENPK CENPN CENPW CENPX CHAF1B CHCHD4 CHEK1 CHMP2A CHMP4B CHMP6 CIAO1 CIAO2B CIAO3 CKAP5 CLP1 CLTC CMPK1 CNOT3 COG3 COPA COPB1 COPB2 COPE COPS2 COPS5 COPS6 CPSF1 CPSF2 CPSF3 CPSF4 CRCP CRNKL1 CSE1L CSNK1A1 CSNK2B CSTF3 CTCF CTDP1 CTNNBL1 CTR9 CTU2 CUL2 CUL3 CWC22 DAD1 DARS1 DBR1 DCTN5 DCTN6 DDB1 DDX10 DDX11 DDX18 DDX19A DDX21 DDX27 DDX39B DDX42 DDX47 DDX49 DDX54 DDX55 DDX56 DDX59 DENR DHDDS DHX15 DHX16 DHX33 DHX37 DHX9 DKC1 DLST DNAJA3 DNAJC19 DNAJC9 DONSON DPAGT1 DPH3 DTL DTYMK DUT DYNC1H1 DYNC1I2 DYNLL1 DYNLRB1 ECD ECT2 EEF1A1 EEF2 EEFSEC EFTUD2 EIF1 EIF1AX EIF2B2 EIF2B3 EIF2B4 EIF2B5 EIF2S1 EIF2S2 EIF2S3 EIF3A EIF3B EIF3D EIF3F EIF3G EIF3I EIF4A1 EIF4A3 EIF4E EIF5 EIF5A EIF6 ELL ELOB ELOC ELP1 ELP3 ELP4 ELP5 ELP6 EP400 EPRS1 ERCC2 ERCC3 ERH ESPL1 ETF1 EWSR1 EXOSC4 EXOSC6 FAAP24 FAM50A FANCM FARSB FAU FCGR1A FDX2 FDXR FECH FEN1 FLI1 FNTA FNTB FPGS FTSJ3 FURIN GABPB1 GAPDH GARS1 GART GEMIN5 GET3 GFER GFPT1 GGPS1 GINS1 GINS2 GLRX3 GMPPB GMPS GNB1L GPKOW GPN1 GPN2 GPX4 GRPEL1 GRWD1 GTF2A2 GTF2B GTF2E2 GTF2H3 GTF3C5 GTPBP4 GUK1 H2AC15 H2AC20 H2AX H2AZ1 H2BC11 H2BC15 H2BC4 HARS1 HAUS1 HAUS3 HAUS4 HAUS5 HAUS6 HAUS7 HCFC1 HEATR1 HINFP HJURP HMGCS1 HNRNPH1 HNRNPK HNRNPU HSCB HSP90B1 HSPA9 HSPD1 HSPE1 HUS1 HYOU1 IARS1 IGBP1 IGF1R ILF3 IMP3 INCENP INTS11 INTS2 INTS3 INTS4 INTS9 IPO11 IPO13 IREB2 IRS2 ISCU KANSL1 KARS1 KAT8 KIF11 KIF14 KIF23 KIN KPNB1 KRR1 KRTAP4-11 KRTAP4-2 LAS1L LCE2C LETM1 LIG1 LONP1 LRR1 LSG1 LSM2 LSM3 LSM4 LSM5 LSM6 LSM7 LSM8 LTO1 LUC7L3 LYRM4 MAD2L1 MAD2L2 MAK16 MARS1 MASTL MAT2A MAX MBTPS2 MCL1 MCM2 MCM3 MCM3AP MCM5 MCM7 MDN1 MED11 MED14 MED20 MED22 MED27 MED28 MED30 MED31 METAP1 METTL16 MFAP1 MFN2 MIOS MIS12 MIS18A MMS19 MMS22L MOCS3 MRPS21 MT1E MTHFD1 MTOR MTREX MVD MYC MZT1 NAA10 NAA15 NAA20 NAA50 NAMPT NAPA NARS1 NAT10 NCAPD2 NCAPG NCAPH NCBP1 NCBP2 NDC80 NEDD1 NEDD8 NELFA NELFB NELFCD NFS1 NIFK NIP7 NIPBL NMD3 NMNAT1 NMT1 NOB1 NOC4L NOL10 NOL6 NOP16 NOP2 NOP56 NOP58 NPLOC4 NRDE2 NRF1 NSF NUBP1 NUDT21 NUF2 NUFIP1 NUP133 NUP155 NUP160 NUP214 NUP43 NUP85 NUP88 NUP93 NUP98 NUTF2 OGDH OGT OIP5 ORC6 OSGEP PABPC1 PABPN1 PAFAH1B1 PAICS PAK1IP1 PAM16 PCBP1 PCID2 PCNA PDAP1 PDCD6IP PDPK1 PDRG1 PELO PELP1 PFDN2 PFDN6 PHB1 PHB2 PHF5A PIK3CA PKM PKMYT1 PLK1 PLK4 PLRG1 PMF1 PMPCA PMPCB POLA2 POLD1 POLD2 POLD3 POLE POLE2 POLR1A POLR1B POLR1C POLR1F POLR2B POLR2C POLR2D POLR2E POLR2F POLR2H POLR2I POLR2L POLR3A POLR3B POLR3C POLR3F POLR3H POLR3K POP1 POP5 PPAT PPIL1 PPIL2 PPP1CB PPP1R12A PPP1R15B PPP1R8 PPP4C PPWD1 PRC1 PRELID1 PRELID3B PRIM1 PRMT1 PRPF19 PRPF31 PRPF38A PRPF38B PRPF4 PRPF40A PRPF8 PSMA1 PSMA2 PSMA3 PSMA4 PSMA6 PSMA7 PSMB1 PSMB2 PSMB3 PSMB4 PSMB5 PSMB6 PSMC1 PSMC3 PSMC4 PSMC6 PSMD11 PSMD12 PSMD14 PSMD2 PSMD3 PSMD4 PSMD6 PSMD7 PSMG3 PSMG4 PSTK PTPMT1 PUF60 PWP2 QARS1 RABGGTB RACGAP1 RACK1 RAD1 RAD17 RAD21 RAD51 RAD51C RAD9A RAE1 RAN RANGAP1 RBBP5 RBM14 RBM17 RBM22 RBM25 RBM39 RBM8A RBMX RBX1 RCC1 RCL1 REV3L RFC2 RFC3 RFC4 RFC5 RHEB RICTOR RIOK1 RNF168 RNF8 RNGTT RNMT RNPC3 RNPS1 ROMO1 RPA1 RPA2 RPA3 RPAIN RPAP1 RPF2 RPIA RPL10 RPL10A RPL11 RPL12 RPL13 RPL13A RPL14 RPL15 RPL17 RPL18 RPL18A RPL19 RPL21 RPL23 RPL23A RPL24 RPL26 RPL27 RPL27A RPL3 RPL30 RPL31 RPL32 RPL35 RPL35A RPL36 RPL36A RPL37 RPL37A RPL38 RPL4 RPL5 RPL6 RPL7 RPL7A RPL7L1 RPL8 RPLP0 RPLP1 RPLP2 RPP21 RPP38 RPS10 RPS11 RPS12 RPS13 RPS14 RPS15 RPS15A RPS16 RPS18 RPS19 RPS2 RPS20 RPS23 RPS24 RPS27A RPS29 RPS3 RPS5 RPS6 RPS7 RPS8 RPS9 RPSA RPTOR RRM1 RRM2 RRN3 RRP12 RRP9 RTCB RTF2 RUVBL1 RUVBL2 SACM1L SAE1 SAMM50 SAP18 SAP30BP SARS1 SART1 SART3 SBDS SBNO1 SCAP SCFD1 SDE2 SDHC SEC13 SEC61A1 SEH1L SEPHS2 SETD1A SF1 SF3A1 SF3A2 SF3A3 SF3B1 SF3B2 SF3B3 SF3B4 SF3B5 SF3B6 SFPQ SIN3A SKA2 SKIC8 SLC25A3 SLC35B1 SLC38A2 SLC39A7 SMARCA4 SMARCB1 SMC1A SMC2 SMC3 SMC4 SMNDC1 SMU1 SNAPC1 SNAPC2 SNAPC3 SNAPC4 SNAPC5 SNF8 SNRNP200 SNRNP25 SNRNP35 SNRNP70 SNRPA1 SNRPB SNRPD1 SNRPD2 SNRPD3 SNRPF SNU13 SNW1 SOD1 SOD2 SPC24 SPC25 SPCS3 SPDL1 SPOUT1 SRBD1 SRCAP SRP19 SRP54 SRP72 SRP9 SRSF1 SRSF11 SRSF2 SRSF3 SRSF7 SS18L2 SSRP1 SSU72 STAG1 SUMO2 SUPT16H SUPT5H SUPT6H SYMPK SYS1 TAF1C TAF2 TAF6 TAF8 TANGO6 TARS1 TBCA TBCD TCP1 TFRC THAP1 THOC2 THOC3 THOC5 TIMELESS TIMM10 TIMM13 TINF2 TNPO3 TOMM22 TOMM40 TONSL TOP1 TOP2A TOP3A TOPBP1 TP53RK TPT1 TPX2 TRAIP TRAPPC1 TRAPPC11 TRAPPC3 TRIAP1 TRMT112 TRNT1 TRPM7 TRRAP TSG101 TSLIG1 TSR1 TTC1 TTC27 TTI1 TTI2 TUBA1B TUBB TUBG1 TUBGCP2 TUBGCP3 TUBGCP4 TUBGCP5 TUT1 TXN TXNL4A TYMS U2AF1 U2AF2 U2SURP UBA1 UBA2 UBA52 UBE2I UBE2M UBE2N UBL5 UBR5 UBTF UFD1 UPF2 URI1 URM1 UROD USP36 USP39 USP5 USP9X USPL1 UTP20 UTP4 VARS1 VCP VMA12 VMP1 VPS18 VPS25 VPS28 VRK1 WARS1 WBP11 WDHD1 WDR12 WDR18 WDR24 WDR3 WDR33 WDR36 WDR43 WDR48 WDR5 WDR55 WDR59 WDR70 WDR74 WDR75 WDR77 WDR82 WEE1 XAB2 XPO1 XRCC2 XRCC5 XRCC6 XRN1 XRN2 YAE1 YARS1 YBX1 YJU2 YRDC ZBTB35 ZMAT2 ZNF207 ZNF335 ZNHIT2 ZPR1

Column: CAS-116-2317-s002.xlsx-Table_S1_Gene_Effect-Unnamed_8
Genes (914): AAMP AARS1 ABCB7 ABCE1 ABCF1 ABRAXAS1 ABT1 ACTL6A ACTR10 ACTR2 ACTR6 ADAR AFG2B AIRIM AK6 AKIRIN2 ALDOA ALG11 ALG2 ALYREF ANAPC1 ANAPC10 ANAPC11 ANAPC2 ANKLE2 AQR ARCN1 ARMC7 ATP2A2 ATP5MF ATP6V0C ATP6V0D1 ATP6V1A ATP6V1B2 ATP6V1C1 ATP6V1E1 ATP6V1F ATR AURKB BANF1 BAP1 BARD1 BCAS2 BCL2L1 BCLAF1 BIRC5 BLTP2 BMS1 BOP1 BRD2 BRF2 BRIX1 BTF3 BUB3 BUD23 BUD31 BYSL C19orf53 CACTIN CAPZB CARS1 CCND1 CCNH CCNK CCT2 CCT3 CCT4 CCT5 CCT6A CCT8 CDC123 CDC16 CDC20 CDC23 CDC27 CDC42 CDC45 CDC5L CDC7 CDC73 CDCA8 CDK1 CDK4 CDK7 CDK9 CDT1 CEBPZ CENATAC CENPE CENPK CENPN CFAP298 CFLAR CHAF1B CHEK1 CHERP CHMP2A CHMP4B CHMP6 CIAO1 CIAO2B CIAO3 CINP CKAP5 CLNS1A CLP1 CLTC CMTR1 CNOT3 COG3 COPA COPB1 COPB2 COPE COPG1 COPS2 COPS4 COPS5 COPS6 COPZ1 CPSF2 CPSF3 CPSF6 CRCP CRIPTO CRNKL1 CSE1L CSNK1A1 CSTF3 CTCF CTDP1 CWC22 DAD1 DARS1 DBR1 DCLRE1B DCTN5 DCTN6 DDB1 DDX10 DDX18 DDX20 DDX21 DDX23 DDX41 DDX47 DDX49 DDX5 DDX51 DDX54 DDX55 DDX56 DDX59 DGCR8 DHDDS DHPS DHX15 DHX16 DHX33 DHX35 DHX37 DHX8 DHX9 DIMT1 DKC1 DMAP1 DNAJC17 DNAJC8 DNAJC9 DNM2 DONSON DPAGT1 DR1 DTL DTYMK DUT DYNC1H1 DYNC1I2 DYNLRB1 ECD EEF1A1 EEF1G EEF2 EFL1 EFTUD2 EIF1 EIF1AD EIF2B2 EIF2B4 EIF2S1 EIF2S2 EIF2S3 EIF3A EIF3B EIF3D EIF3F EIF3G EIF3I EIF4A1 EIF4A3 EIF4E EIF4G2 EIF5 EIF5A EIF6 ELOB ELOC ELP5 ELP6 EP400 EPRS1 ERCC3 ERH ESPL1 ESS2 ETF1 EWSR1 EXOSC1 EXOSC2 EXOSC3 EXOSC4 EXOSC6 EXOSC8 EXOSC9 FARSA FARSB FAU FBXO5 FBXW11 FCF1 FCGR1A FXN GAPDH GARS1 GEMIN5 GEMIN6 GGTLC2 GINS1 GINS2 GLRX3 GNB1L GNL3 GNL3L GPN2 GPX4 GRPEL1 GRWD1 GSPT1 GTF2A2 GTF2B GTF2E1 GTF2H3 GTF3C1 GTF3C2 GTPBP4 GUK1 H2AC12 H2AC15 H2AC17 H2AC20 H2AC6 H2AZ1 H2BC11 H2BC15 H2BC4 H2BC6 H2BC9 HARS1 HAUS1 HAUS3 HAUS4 HAUS5 HAUS7 HCFC1 HDAC3 HEATR1 HINFP HNRNPC HNRNPH1 HNRNPK HNRNPL HNRNPM HNRNPU HOXD13 HSCB HSPA9 HSPD1 HSPE1 HTATSF1 HUWE1 HYOU1 IARS1 IGBP1 IK ILF2 ILF3 IMP3 INCENP INO80 INTS11 INTS12 INTS2 INTS3 INTS4 INTS6 INTS7 INTS8 INTS9 IPO13 IREB2 ISCU ISY1 KANSL1 KANSL2 KARS1 KAT8 KDM2A KIF11 KIF18A KIF23 KIN KPNA4 KPNB1 KRR1 KRTAP4-11 KRTAP4-2 LARS1 LAS1L LCE1F LCE2A LCE2C LRR1 LSG1 LSM11 LSM2 LSM3 LSM4 LSM5 LSM7 LSM8 LTO1 LUC7L3 LYRM4 MAD2L1 MAGOH MAK16 MARS1 MCM2 MCM3AP MCM4 MCM5 MCM7 MDM2 MDN1 MED11 MED14 MED15 MED17 MED22 MED30 MED31 MED6 METTL16 MFAP1 MMS19 MMS22L MPHOSPH10 MRTO4 MSTO1 MTBP MTREX MYC NAA15 NAA20 NAA50 NACA NARS1 NAT10 NCAPD2 NCAPD3 NCAPG NCAPG2 NCAPH2 NCBP1 NCBP2 NDC1 NDC80 NDOR1 NEDD1 NEDD8 NELFA NELFB NELFCD NFS1 NHP2 NIFK NIP7 NKAP NOB1 NOC2L NOC4L NOL10 NOL12 NOL6 NOL8 NOL9 NOP10 NOP14 NOP16 NOP2 NOP56 NOP58 NOP9 NPLOC4 NPM1 NRDE2 NRF1 NSA2 NSF NSL1 NSMCE1 NSMCE3 NUBP1 NUCLEOLIN NUDC NUDT21 NUF2 NUFIP1 NUP133 NUP160 NUP214 NUP85 NUP88 NUP93 NUS1 NUTF2 NVL NXT1 ORC6 OSGEP PABPC1 PABPN1 PAFAH1B1 PAK1IP1 PAM16 PCBP1 PCBP2 PCID2 PCNA PDAP1 PDCD11 PDCD2 PDRG1 PELP1 PES1 PFDN2 PFDN6 PFN1 PGK1 PHB1 PHB2 PHF5A PKMYT1 PLK1 PLK4 PLRG1 PMF1 PMPCA PMPCB PNN PNO1 POLA2 POLD1 POLD2 POLD3 POLE POLE2 POLE3 POLR1B POLR1C POLR1F POLR2B POLR2C POLR2D POLR2E POLR2F POLR2H POLR2I POLR2L POLR3A POLR3B POLR3C POLR3F POLR3H POLR3K POMP POP1 POP4 POP5 POTEI PPAN PPIE PPIL1 PPIL2 PPM1D PPP1R10 PPP1R11 PPP1R7 PPP1R8 PPP4C PPWD1 PRELID1 PRIM1 PRMT1 PRPF19 PRPF3 PRPF31 PRPF38A PRPF38B PRPF4 PRPF40A PRPF6 PRPF8 PRR13 PSMA1 PSMA2 PSMA3 PSMA4 PSMA5 PSMA6 PSMA7 PSMB1 PSMB2 PSMB3 PSMB4 PSMB5 PSMB6 PSMB7 PSMC1 PSMC2 PSMC3 PSMC4 PSMC6 PSMD11 PSMD12 PSMD14 PSMD2 PSMD3 PSMD4 PSMD6 PSMD7 PSMG2 PSMG3 PSMG4 PTPA PUF60 PWP1 PWP2 PYROXD1 QARS1 RABGGTA RABGGTB RACGAP1 RACK1 RAD17 RAD21 RAD51C RAE1 RAN RANGAP1 RARS1 RBBP4 RBBP6 RBBP8 RBM14 RBM17 RBM22 RBM25 RBM39 RBM8A RBMX RBX1 RCC1 RCL1 RFC2 RFC3 RFC4 RFC5 RHEB RHOQ RIOK1 RMP64 RNGTT RNMT RNPC3 RPA1 RPA2 RPA3 RPAIN RPF2 RPL10A RPL11 RPL12 RPL13 RPL13A RPL14 RPL15 RPL17 RPL18 RPL18A RPL19 RPL21 RPL23 RPL23A RPL24 RPL26 RPL27 RPL27A RPL28 RPL3 RPL30 RPL31 RPL32 RPL35 RPL35A RPL36 RPL36A RPL36AL RPL37 RPL37A RPL38 RPL4 RPL5 RPL6 RPL7 RPL7A RPL7L1 RPL8 RPLP0 RPLP1 RPLP2 RPP14 RPP21 RPP40 RPS10 RPS11 RPS12 RPS13 RPS14 RPS15 RPS15A RPS16 RPS18 RPS19 RPS2 RPS20 RPS21 RPS23 RPS24 RPS25 RPS27A RPS29 RPS3 RPS4X RPS5 RPS6 RPS7 RPS8 RPS9 RPSA RRM1 RRM2 RRN3 RRP12 RRP9 RRS1 RSL1D1 RTCB RTEL1 RTF2 RUVBL1 RUVBL2 SACM1L SAE1 SAP30BP SARS1 SART1 SART3 SASS6 SBDS SBNO1 SCFD1 SDE2 SEC13 SEC61A1 SEC61G SEM1 SENP6 SETD1A SF1 SF3A1 SF3A2 SF3A3 SF3B1 SF3B2 SF3B3 SF3B4 SF3B5 SF3B6 SKP1 SLBP SLC25A28 SLC35B1 SLU7 SMC1A SMC2 SMC3 SMC4 SMC5 SMC6 SMNDC1 SMS SMU1 SNAPC1 SNAPC2 SNAPC3 SNAPC4 SNAPC5 SNRNP200 SNRNP25 SNRNP27 SNRNP35 SNRNP40 SNRNP70 SNRPA1 SNRPB SNRPD1 SNRPD2 SNRPD3 SNRPF SNU13 SNUPN SNW1 SOD1 SOD2 SPC24 SPC25 SPCS2 SPCS3 SPDL1 SPOUT1 SPTLC1 SPTSSA SRBD1 SRCAP SRP19 SRP54 SRP72 SRRM1 SRRT SRSF1 SRSF11 SRSF2 SRSF3 SRSF6 SRSF7 SS18L2 SSRP1 SSU72 STARD7 STX5 SUMO2 SUPT16H SUPT5H SUPT6H SYS1 TAF1C TAF6 TANGO6 TARDBP TARS1 TBCA TBCB TBL3 TCOF1 TCP1 TEX10 TFIP11 THOC2 THOC3 THOC5 TICRR TIMELESS TIMM10 TIMM22 TINF2 TIPIN TMEM258 TNPO3 TOMM22 TOMM40 TONSL TOP1 TOP2A TOP3A TOPBP1 TP53RK TPR TPT1 TPX2 TRAPPC1 TRAPPC11 TRAPPC3 TRAPPC8 TRIM11 TRMT112 TRNT1 TSEN54 TSG101 TSLIG1 TSLIG3B TSR1 TSR2 TTC1 TTC27 TTC4 TUBA1B TUBB TUBG1 TUBGCP2 TUBGCP3 TUBGCP4 TUBGCP5 TUT1 TXNL4A TXNRD1 U2AF1 U2AF2 U2SURP UBA1 UBA2 UBA52 UBE2C UBE2D3 UBE2I UBE2L3 UBE2N UBE4B UBL5 UBTF UFD1 UPF1 UPF2 URB2 UROD USP18 USP36 USP39 USP5 USP7 USP9X UTP15 UTP18 UTP20 UTP25 UTP4 UTP6 VARS1 VCP VEZF1 VIRMA VMP1 VPS18 VPS25 VPS28 WARS1 WDHD1 WDR1 WDR12 WDR18 WDR3 WDR33 WDR36 WDR43 WDR46 WDR55 WDR70 WDR74 WDR75 WDR77 WDR82 WDR83 WEE1 XAB2 XPO1 XPOT XRCC2 XRCC5 XRCC6 XRN1 XRN2 YAE1 YARS1 YEATS4 YJU2 YKT6 YRDC ZBTB35 ZMAT2 ZNF143 ZNF207 ZNF492 ZNHIT2 ZPR1

Column: CAS-116-2317-s002.xlsx-Table_S1_Gene_Effect-Unnamed_10
Genes (893): AAMP AARS1 ABCB7 ABCE1 ABCF1 ABT1 ACIN1 ACTL6A ACTR10 AFG2B AFG3L2 AHCTF1 AIRIM AK6 AKIRIN2 ALDOA ALG11 ALG2 ALYREF ANAPC1 ANAPC10 ANAPC11 ANKLE2 AQR ARCN1 ARFRP1 ARIH1 ARL2 ARMC7 ATP2A2 ATP5F1C ATP5MF ATP5PD ATP6V0C ATR AURKA AURKB BANF1 BCAS2 BCL2L1 BCLAF1 BIRC5 BMS1 BOP1 BORA BRD4 BRF1 BRF2 BRIX1 BUB3 BUD23 BUD31 BYSL C1D CAPZB CARS1 CCNA2 CCNB1 CCNK CCT2 CCT3 CCT4 CCT5 CCT6A CDAN1 CDC123 CDC16 CDC20 CDC23 CDC27 CDC37 CDC42 CDC45 CDC5L CDC6 CDC7 CDCA5 CDCA8 CDK1 CDK4 CDK7 CDK9 CDT1 CEBPZ CENATAC CENPA CENPK CENPN CENPT CENPW CFAP298 CFL1 CHAF1B CHCHD4 CHEK1 CHERP CHMP2A CHMP4B CHMP6 CHTF8 CIAO2B CIAO3 CIAPIN1 CINP CKAP5 CLNS1A CLP1 COPA COPB1 COPB2 COPG1 COPS2 COPS5 COPS6 COPZ1 CPSF1 CPSF2 CPSF3 CPSF4 CPSF6 CRCP CRNKL1 CSE1L CSTF3 CTCF CTDP1 CTNNBL1 CTR9 CUL2 CWC22 DAD1 DARS1 DBF4 DBR1 DCTN5 DCTN6 DDB1 DDOST DDX10 DDX18 DDX20 DDX23 DDX24 DDX27 DDX39B DDX41 DDX47 DDX49 DDX51 DDX54 DDX55 DDX56 DHDDS DHX15 DHX16 DHX35 DHX37 DHX8 DHX9 DIMT1 DKC1 DMAP1 DNAJC17 DNAJC8 DNAJC9 DONSON DPAGT1 DPH3 DTL DUT DYNC1H1 DYNC1I2 DYNLRB1 E4F1 EBNA1BP2 ECD ECT2 EEF1A1 EEF1B2 EEF1G EEF2 EFL1 EFTUD2 EIF1AD EIF2B1 EIF2B2 EIF2B3 EIF2B4 EIF2B5 EIF2S1 EIF2S3 EIF3A EIF3B EIF3D EIF3E EIF3F EIF3I EIF4A1 EIF4A3 EIF4E EIF5 EIF5A EIF6 ELL ELOB ELOC ELP5 EP400 EPRS1 ERCC2 ERCC3 ERH ESPL1 ETF1 EWSR1 EXOC3 EXOSC2 EXOSC3 EXOSC4 EXOSC6 EXOSC7 EXOSC8 EXOSC9 FARSB FAU FBL FCF1 FCGR1A FDX2 FDXR FEN1 FIP1L1 FLI1 FNTB FSAF1 FTSJ3 GABPA GABPB1 GAPDH GEMIN5 GEMIN6 GGPS1 GGTLC2 GINS1 GINS2 GINS3 GLRX3 GNB1L GNL2 GNL3L GPKOW GPN1 GPN2 GPN3 GPX4 GRPEL1 GTF2A2 GTF2B GTF2E1 GTF2F2 GTF2H3 GTF3A GTF3C1 GTF3C2 GTPBP4 GUK1 H2AX H2AZ1 H2BC11 H2BC15 H2BC4 H2BC9 HARS1 HAUS1 HAUS2 HAUS4 HAUS5 HAUS6 HAUS7 HAUS8 HCFC1 HDAC3 HEATR1 HINFP HNRNPC HNRNPH1 HNRNPK HNRNPL HNRNPM HNRNPU HSPA9 HSPD1 HSPE1 HYOU1 IARS1 ICE1 IGBP1 IK IMP3 INCENP INTS1 INTS11 INTS2 INTS3 INTS4 INTS5 INTS7 INTS8 INTS9 IPO11 IPO13 IPO7 ISCU ISY1 KANSL2 KANSL3 KARS1 KAT8 KCMF1 KIF11 KIF18A KIF23 KPNB1 LARS1 LCE2C LDHA LRR1 LSG1 LSM2 LSM3 LSM4 LSM5 LSM6 LSM7 LSM8 LTO1 LTV1 LUC7L3 MAD2L2 MAK16 MARS1 MASTL MAX MCM2 MCM5 MCM7 MDN1 MED11 MED14 MED17 MED18 MED19 MED20 MED22 MED27 MED28 MED29 MED30 MED31 MED4 MED6 MED8 MEPCE METAP1 METTL16 MFAP1 MMS19 MMS22L MNAT1 MPHOSPH10 MRPL10 MRPS21 MT1E MTOR MTREX MYBBP1A MYBL2 MYC MZT1 NAA15 NAA50 NACA NAE1 NAPA NARS1 NAT10 NCAPD2 NCAPG NCAPH NCBP1 NCBP2 NDC80 NDOR1 NEDD1 NEDD8 NELFA NELFB NELFCD NFS1 NIFK NIP7 NKAP NLE1 NMT1 NOC2L NOC4L NOL10 NOL6 NOL7 NOL8 NOP10 NOP14 NOP16 NOP56 NOP58 NPAT NPLOC4 NPM1 NRDE2 NRF1 NSA2 NSF NSL1 NUBP1 NUDC NUDT21 NUF2 NUP133 NUP155 NUP160 NUP205 NUP58 NUP85 NUP88 NUP93 NUS1 NUTF2 NXF1 OGT OIP5 ORC4 ORC6 OSGEP PABPC1 PABPN1 PAFAH1B1 PAK1IP1 PAM16 PAXBP1 PCBP1 PCF11 PCID2 PCNA PDAP1 PDCD11 PDRG1 PELP1 PFDN2 PFDN6 PGK1 PHB1 PHB2 PHF5A PKM PLK1 PLK4 PLRG1 PMF1 PMPCA PMPCB PNN POLA2 POLD1 POLD2 POLD3 POLE POLR1A POLR1C POLR1F POLR2B POLR2C POLR2D POLR2E POLR2F POLR2H POLR2I POLR2L POLR3A POLR3B POLR3C POLR3H POLR3K POP1 POP4 POP5 PPA1 PPAN PPIL2 PPIL4 PPP1R10 PPP1R8 PPP4C PPWD1 PRC1 PREB PRELID1 PRIM1 PRMT1 PRMT5 PRPF19 PRPF31 PRPF38A PRPF38B PRPF4 PRPF40A PRPF6 PRPF8 PSMA1 PSMA2 PSMA3 PSMA5 PSMA6 PSMA7 PSMB1 PSMB2 PSMB3 PSMB4 PSMB5 PSMB6 PSMC1 PSMC2 PSMC3 PSMC5 PSMC6 PSMD1 PSMD11 PSMD12 PSMD13 PSMD14 PSMD2 PSMD3 PSMD4 PSMD6 PSMD7 PSMG2 PSMG3 PSMG4 PUF60 PWP2 QARS1 RABGGTA RABGGTB RACGAP1 RACK1 RAD17 RAD21 RAD51 RAD51C RAE1 RAN RANGAP1 RBBP4 RBBP5 RBBP8 RBM19 RBM22 RBM25 RBM39 RBMX RBX1 RCC1 RCL1 REV3L RFC2 RFC3 RFC4 RFC5 RHOQ RIOK1 RIOK2 RMP64 RNF113A RNF168 RNF8 RNGTT RNPC3 RNPS1 RPA1 RPA2 RPA3 RPAIN RPAP1 RPF2 RPL10A RPL11 RPL12 RPL13 RPL13A RPL14 RPL15 RPL17 RPL18 RPL18A RPL19 RPL21 RPL23 RPL23A RPL24 RPL26 RPL27 RPL27A RPL3 RPL31 RPL32 RPL35 RPL35A RPL36 RPL36A RPL37 RPL37A RPL38 RPL4 RPL5 RPL6 RPL7 RPL7A RPL7L1 RPL8 RPLP0 RPLP1 RPP14 RPP21 RPP38 RPP40 RPS10 RPS11 RPS12 RPS13 RPS14 RPS15 RPS15A RPS16 RPS18 RPS19 RPS2 RPS20 RPS21 RPS23 RPS24 RPS27A RPS29 RPS3 RPS5 RPS6 RPS7 RPS8 RPS9 RPSA RPTOR RRM1 RRM2 RRN3 RRP12 RRP15 RRP7A RRP9 RRS1 RSL1D1 RTEL1 RTF1 RTF2 RUVBL1 RUVBL2 SACM1L SAE1 SAP18 SAP30BP SARS1 SART3 SASS6 SBDS SBNO1 SDAD1 SDE2 SEC13 SEC61A1 SEM1 SENP6 SF1 SF3A1 SF3A2 SF3A3 SF3B1 SF3B3 SF3B4 SF3B5 SF3B6 SFPQ SGO1 SIN3A SKP1 SLC35B1 SLC39A7 SLC7A6OS SLU7 SMC1A SMC2 SMC3 SMG5 SMNDC1 SMU1 SNAPC1 SNAPC2 SNAPC3 SNAPC4 SNAPC5 SNF8 SNRNP200 SNRNP25 SNRNP27 SNRNP35 SNRNP40 SNRNP70 SNRPA1 SNRPB SNRPD1 SNRPD2 SNRPD3 SNRPF SNU13 SNW1 SOD1 SPC24 SPC25 SPCS3 SPRR1B SRBD1 SRP19 SRP54 SRP72 SRP9 SRPRA SRSF1 SRSF11 SRSF2 SRSF3 SRSF7 SS18L2 SSRP1 SSU72 STAG1 STX5 SUPT16H SUPT5H SUPT6H SYF2 SYMPK SYS1 TAF6 TAF8 TAGLN2 TAMM41 TANGO6 TARS1 TBCD TBL3 TCP1 TFIP11 THAP1 THOC2 THOC3 THOC5 TICRR TIMELESS TIMM10 TIMM22 TIMM29 TIMM44 TIMM9 TINF2 TMEM258 TNPO3 TOMM40 TONSL TOP1 TOP2A TOP3A TOPBP1 TP53RK TPR TRAIP TRAPPC1 TRAPPC3 TRAPPC4 TRAPPC8 TRIAP1 TRMT112 TRNT1 TRRAP TSG101 TSR1 TSR2 TTC1 TTC27 TTF1 TTF2 TTI1 TTI2 TUBA1B TUBB TUBG1 TUBGCP2 TUBGCP3 TUBGCP4 TUBGCP5 TUBGCP6 TUT1 TXNL4A U2AF1 U2AF2 U2SURP UBA1 UBA2 UBA3 UBA52 UBE2I UBE2L3 UBE2M UBE2N UBL5 UBR4 UBTF UFD1 UPF1 UPF2 URB1 URI1 USP36 USP39 USP5 USPL1 UTP15 UTP18 UTP20 UTP23 UTP25 UTP4 UXT VARS1 VCP VIRMA VMP1 VPS25 VRK1 WARS1 WDHD1 WDR1 WDR12 WDR18 WDR25 WDR3 WDR33 WDR36 WDR43 WDR55 WDR70 WDR74 WDR75 WDR77 WDR82 WDR83 WEE1 XAB2 XPO1 XRCC2 XRCC3 XRCC5 XRCC6 YARS1 YJU2 YJU2B YKT6 ZBTB11 ZBTB35 ZC3H13 ZC3H8 ZCCHC9 ZMAT2 ZNF492 ZNF69 ZNF830 ZNHIT2 ZPR1
